Paper: PMC3205837
Gene lists read by software from the paper's tables and supplementary files (Rummagene). Names were converted to human gene symbols, whatever the organism studied; row order is not kept.

Column: z383815.nxml--Gene
Caption: **Table 1**  E2F1-upregulated target gene signatureINHBBH2AFB1FOXF2MYBNR2F1CDKN1ABAI2F3CDKN1BSKP2STX11RBM38FGF9
Genes (15): ABCC4 BMP2 DUSP2 EIF4A1 FGFR3 FOXA1 FOXD1 FST IRF1 LRIG1 NHLH2 PTHLH RB1 VEGFC ZIC3

Column: z383815.nxml--Gene_1
Caption: **Table 1**  E2F1-upregulated target gene signatureINHBBH2AFB1FOXF2MYBNR2F1CDKN1ABAI2F3CDKN1BSKP2STX11RBM38FGF9
Genes (15): AKAP5 BRF1 CHST1 EFNB2 ESR2 FGFR1 FOXO1 GNRHR KLF10 MAP3K5 NPTX2 PCK1 PEG10 PLCL2 TERF2

Column: z383815.nxml--Gene_2
Caption: **Table 1**  E2F1-upregulated target gene signatureINHBBH2AFB1FOXF2MYBNR2F1CDKN1ABAI2F3CDKN1BSKP2STX11RBM38FGF9
Genes (15): ABCA2 BCL2L11 CDKN2C CSPG5 CYP26A1 DLX2 GATA2 GNAO1 HOXD8 KITLG LHX2 PLAG1 PTK7 RORA TCF7

Column: z383815.nxml--Gene_3
Caption: **Table 1**  E2F1-upregulated target gene signatureINHBBH2AFB1FOXF2MYBNR2F1CDKN1ABAI2F3CDKN1BSKP2STX11RBM38FGF9
Genes (15): AMY2B ARR3 ATP8A1 BTBD8 C8G CCNE1 CCNE2 GZMB HPGD IRX5 MAN1C1 PKLR SYNGR3 WIF1 ZBTB1

Column: z383815.nxml--Gene_4
Caption: **Table 1**  E2F1-upregulated target gene signatureINHBBH2AFB1FOXF2MYBNR2F1CDKN1ABAI2F3CDKN1BSKP2STX11RBM38FGF9
Genes (13): ADGRB2 CDKN1A CDKN1B F3 FGF9 FOXF2 H2AB1 INHBB MYB NR2F1 RBM38 SKP2 STX11
